Paper: PMC6102094
Gene lists read by software from the paper's tables and supplementary files (Rummagene). Names were converted to human gene symbols, whatever the organism studied; row order is not kept.

Column: NIHMS939559-supplement-1.docx-4-Unnamed_0
Caption: were designed and validated for activity by Washington University Genome Engineering & iPSC Center (**Supplemental table 1**)
Genes (8): CCR10, CCR4, CCR6, CCR7, CD4, CD83, CD8A, CXCR5
